Paper: PMC4172433
Gene lists read by software from the paper's tables and supplementary files (Rummagene). Names were converted to human gene symbols, whatever the organism studied; row order is not kept.

Column: pone.0107318.s003.xlsx-Table_S2A-Unnamed_7
Caption: melting temperatures (Tm) and cycling conditions are shown in Tables S1A and S1B in **File S1**  Tables S1–S8. Table S1A - Bisulfite Sequencing Primers and Tm's. Table S1B- PCR reaction conditions used. Table S1C. Epityper MassARRAY Primer Sequences. Table S2A-Preeclampsia-Associated Changes in Placental DNA Methylation Without Control for Fetal Gender: CpG sites at which samples from preeclampsia samples are more highly methylated than those from normal controls are shown. Table S2B- Preeclampsia-Associated Changes in Placental DNA Methylation Without Control for Fetal Gender: CpG sites at which samples from normal controls are more highly methylated than those from affected individuals are shown. Table S3A- Fetal Gender-Dependent Preeclampsia-Associated Changes in Placental DNA Methylation: CpG sites at which samples from normal controls are more highly methylated (<10%) than those from affected individuals are shown. Table S3B- Fetal Gender-Dependent Preeclampsia-Associated Changes in Placental DNA Methylation: CpG sites at which samples from preeclampsia samples are more highly methylated (<10%) than those from normal controls are shown. Table S4A- DNA Methylation Changes in Early Onset Preeclampsia (EOPET) Versus Normal Controls.% methylation levels for all significant differentially methylated CpG sites in EOPET (PE<34 weeks, n = 9) and normal controls (norm, n = 24). Adjusted p values are shown with FDR controlled at 10%. Table S4B- DNA Methylation Changes in Early Onset Preeclampsia (EOPET) Adjusted p values are shown with FDR controlled at 10%. Table S5A- Genes previously identified as containing differentially methylated CpG sites (reference 17) that were confirmed using our statistical/infomratic piepline. Table S5B- Genes identified from published data (reference 17) using our statistical/informatic pipeline containing differentially methylated CpG sites that were not previously identifed. Table S6A- Genomic Coordinates of Targeted DNA Methylation Analsysis Loci. Table S6B- Genomic Coordinates of Targeted DNA Methylation Analsysis Loci. Table S7- Gene expression differences between EOPET and normal placental tissue samples. Table S8A- Gender specific differences in DNA methylation at autosomal loci in normal samples.(XLSX)  Click here for additional data file
Genes (8): CCRL2 CDKN2A CELA2B KLHL21 LAX1 MEPCE POLD4 RPS2

Column: pone.0107318.s003.xlsx-Table_S3A-Unnamed_6
Genes (162): ABCD1 ABI3 ACADVL ACP6 ALDH8A1 APOBEC2 APOD ATP5PB ATP6V0D2 ATXN10 B3GNT6 BCAR1 BTBD6 C2 CA9 CANX CBLC CCND2 CD19 CD200R1 CD36 CDK2 CDKN2B CELA2B CELA3A CENPQ CHD2 CHI3L2 CHRNB3 CIAO1 CLCA1 COPE CPD CTIF CTNNBL1 CTRC CYP3A4 CYP8B1 DAPK3 DELE1 DKC1 DLX5 DNAJC6 DNTTIP2 DUSP1 DYNLT5 EIF1B ELOVL1 ENPP7 ERCC8 FAM110A FBXL19 FBXO44 FGD2 FKBP1B GCAT GCLC GK2 GNRH2 GPD2 GPLD1 GPX5 GZF1 H1-1 H2AC1 H2AC14 H2BC21 HPS4 HS6ST3 IFNA17 IFNA21 IGFALS IL36B IMP4 INTS14 IRAG1 ITCH KIFC3 KLHL21 KNL1 KRT222 KRT24 LCE4A LDB3 LMNA LOC102724197 LRRC4 LYZL6 MBL2 MC1R MID2 MMRN2 MOGAT2 MT4 MYF6 MYOZ2 NDUFAF3 NNAT ORMDL3 P2RX4 PANK2 PAPPA2 PC PDE6C PLA2G4E PLEKHB1 PPEF2 PRKAB1 PRRG2 PRSS16 RAB34 RAB4A RPL36AL RPS2 RSPH9 RTEL1 RUSC2 RXFP4 S100A10 SIRPB1 SLC1A7 SLC25A11 SLC26A8 SLC37A1 SLC39A5 SLC3A2 SLC45A1 SLURP1 SMC6 SMCP SNAP25 SNN SOS1 SPOCD1 SPRR1B SPRR4 STC2 TBP TCIM TEX15 TM4SF4 TMEM129 TMEM258 TMEM41A TMEM79 TNS3 TPM1 TRAF1 TRAPPC1 TRIM17 TWF2 UROS USP44 WFIKKN1 YPEL4 ZCCHC14 ZDHHC3 ZKSCAN1 ZNF423 ZNF83 ZPBP2 ZSCAN1

Column: pone.0107318.s003.xlsx-Table_S3B-Unnamed_6
Genes (101): ADA2 ADARB1 ADRM1 AKR1C3 ALDH3B1 ANOS1 ANP32D ARID3A ARPC1B ASPA BAIAP3 BCL2 BPIFA1 BRCA2 CCL23 CCNB3 CDSN CER1 CHRM1 CHST15 CIMAP1D CLIC3 CLNS1A CNBD2 CPSF3 CRP CTNNA1 CTSZ DENND2D DIPK1B DNAJB7 DNM2 ELMO3 ELN ERP27 ERVFRD-1 ESRRB FYB1 GAS6 GATA5 GGTLC2 GNAS GP9 GPR68 GRK5 ITGB1BP2 KRT73 KRTCAP3 LMTK1 MARK3 MARVELD1 MBD3L1 MFGE8 MFRP MGMT MIEF2 MYO1B NAT1 NDUFAF2 NECTIN4 NEUROG1 NFIX NPHP3 NRM OBSCN OSBPL5 PANK4 PARVG PDGFD PIK3R1 PIK3R5 PIN4 POU5F1 PROZ PTGES PTK6 PTP4A3 QTMAN RBBP8NL RBP1 RNF25 RPS6KB1 RRM2 RSPO1 S100A4 SBSN SLC22A11 SLC38A5 SLC43A1 SLC43A3 STX17 TAS2R7 TBATA TCAP TNFRSF18 TRPC1 TSPAN16 UPK3B VTI1A WFDC1 WRAP73

Column: pone.0107318.s003.xlsx-Table_S4A-Unnamed_6
Genes (39): BIN2 BTBD6 CDKN2A CHI3L2 CKMT1B COL4A2 CYP11B1 DAPK3 DBH DLX5 DMPK DNAJC6 ELN FCGR2B GABRG3 HLA-DOB HSPA1A KLHL21 KRT73 LCE5A MC1R MDFI MGMT NOD2 PAPPA2 PAPSS2 PGBD5 RASGRF1 RPS2 RUSC2 SELENOP SLC19A1 SLC45A1 SLMAP ST6GALNAC1 TMEM129 TNFAIP8 TNS1 TPM1

Column: pone.0107318.s003.xlsx-Table_S4B-Unnamed_6
Genes (28): ARID3A BTBD6 C4BPB CFAP44 CFAP46 CX3CL1 DENND2D DNAJC6 DNASE1L3 ELMO3 GJB2 KCNIP2 KLHDC7A LST1 MAGEA4 MC1R MSH4 PARVG PRSS27 RAB25 RAB34 RBBP8NL RBM15B RHD RUSC2 SIGLEC6 ST6GALNAC1 USP33

Column: pone.0107318.s003.xlsx-Table_S4B-Unnamed_14
Genes (22): ATP5PB BPIFA1 BTBD6 CHI3L2 CKMT1B DAPK3 DLX5 DNAJC6 ELN FAM110A GPX5 ITGB1BP2 MC1R NOD2 PAPPA2 RPS2 RUSC2 SFT2D3 SLC45A1 SLC6A2 TNS1 TWF2

Column: pone.0107318.s003.xlsx-Table_S4B-Unnamed_22
Genes (21): ABI3 BCAN BPI CCNQ CD200R1 CPD ESRRB GAS6 GPX5 H1-1 HNF1B KIF3B KLC3 MIEF2 NPBWR2 PAGE1 POU5F1 RPS2 RTEL1 SBSN TNFRSF18

Column: pone.0107318.s003.xlsx-Table_S5A-Genes_previously_identified_as_containing_differentially_methylated_CpG_sites_reference_17_that_were_confirmed_using_our_statistical_infomratic_piepline
Genes (52): AACS AGAP1 ALX4 APBB1IP ARHGEF37 ATP1A4 BHLHE40 CCDC33 CDC42BPA CLIP4 CMIP CSGALNACT1 DAXX DENND2D ECE1 EFNA5 EVX2 FHL2 FLNB GALNT2 GNA12 HLF HOXD3 HOXD4 HTR1D INHBA KCNIP1 KRT7 KRTAP2-3 LIMCH1 LMNA MPPED2 NCOR2 NGEF NXPH1 PAPPA2 PCDH10 PCDHA8 PDE10A RIPPLY3 SFT2D3 SH3BP5 SH3PXD2A SLC5A7 SLC9A3 SORCS3 SPOCK1 ST3GAL1 TBX15 TEAD3 TVP23A UCP1

Column: pone.0107318.s003.xlsx-Table_S6B-Genomic_Coordinates_of_Targeted_DNA_Methylation_Analsysis_Loci
Genes (8): CHST7 EFNB1 FTSJ1 GPC4 IRAK1 MTMR1 OTUD5 RAB9B

Column: pone.0107318.s003.xlsx-Table_S6A-Genomic_Coordinates_of_Targeted_DNA_Methylation_Analsysis_Loci
Genes (7): BCAR1 BRCA2 IRAK1 RAB34 RTEL1 TLE1 ZNF83

Column: pone.0107318.s003.xlsx-Table_S7-Unnamed_8
Genes (114): ACTG2 ADAM12 ALDH1A1 AMD1 ANGPTL2 ANGPTL4 ANKRD37 ASCL2 ATF3 BHLHE40 BMP4 C7 CA4 CAPN6 CCL8 CD300LG CFD CGB1 CGB5 CLDN5 COL17A1 COL1A1 COL6A1 COL6A2 CORO6 CPXM1 CRH CST6 CXCL8 CYP11A1 CYP19A1 DKK1 EBI3 EFHD1 EFNA1 ENPP1 FABP4 FBLN5 FOS FOSB FST GDF15 GH2 GLDN GPER1 GPIHBP1 GPR34 HES2 HLA-G HPGD HSD3B1 HTRA1 HTRA4 ID1 ITGA5 KRT19 LAD1 LEP LIMCH1 LRRC1 LVRN MATN2 MFAP5 MMP11 MMP23B MSC MYCN NNMT NOTUM OLFML3 PAMR1 PAPPA PCOLCE PDGFRA PDPN PLA2G2A PLAC8 PLTP PNCK PRG2 PROM1 PSG1 PSG11 PSG2 PSG3 PSG4 PSG5 PSG6 PSG7 PSG9 PTGDS QSOX1 RAB3IL1 RAP1GAP RAPGEF5 RDH13 SCARB1 SERPINE1 SIGLEC6 SLC16A10 SLC16A3 SLC7A5 SLCO2A1 SLIT2 SPON1 SRPX SYDE1 TAGLN THY1 TMEM176A TNNT3 VSIG4 VTN WNT2

Column: pone.0107318.s003.xlsx-Table_S8A-Unnamed_12
Genes (187): ABHD12 ACLY ACVR1C AP3D1 ARL13B ARMC8 ASB16 ATP5PO BAG1 BMP1 BRAF BRF1 C14orf119 CAB39L CACNG3 CAMK1D CANX CAPZA1 CCDC125 CCDC85B CD160 CDC16 CDH1 CDK18 CHST5 CLCN3 CLNS1A CLOCK CNOT8 COX5A CPSF3 CRNN CS CYP26A1 DDIT3 DDO DDX39A DELE1 DIDO1 DNAAF2 DUSP8 ECI2 ELOVL1 EPB41L2 ERCC4 ETNK2 EYA2 FAM53B FBLIM1 FCRLB FHOD3 FSIP1 GALT GAPDH GAST GCNT1 GDF15 GFRA3 GLUD1 GNB1 GPR22 H2BC9 HPSE HYPK IGF2BP3 ILDR2 IRGC KCNC4 KCNQ3 KLF10 KLHL25 KLHL36 KLHL7 KRT82 KRT84 LAG3 LAPTM5 LPGAT1 LSM12 MAGEF1 MARK3 MCU MDM2 MED9 MOCS2 MRPL18 MTDH MTHFR MXD1 NAT1 NCOA6 NCOA7 NDUFA13 NMI NPM3 NR2C2 NUDCD3 NUMB NUS1 NXPH4 OSBPL1A OSCAR OTOP2 OXSR1 P2RX4 PABPC3 PADI3 PDHB PDIA6 PFDN1 PKIB PLCG2 PLEK2 PLK3 PLK4 POLB PPIP5K1 PPP2CB PPT2 PRKAR2B PRKCI PROP1 PRPF39 PSMB6 PSPH RAB11B RAB3C RAB5A RAB5B RASD2 RB1 RFC4 RFX5 RNF213 RNF8 RPS19 RSPO1 SAA2 SERPINA3 SERPINA5 SETMAR SIRT6 SLBP SLC18A1 SLC2A8 SLX9 SMAD1 SMC2 SMOX SNURF SNX3 SOX15 SP4 SPPL2A SREBF1 ST6GAL2 SUCO SUMO1 SYVN1 TCAP TCHP TINAGL1 TLE1 TLK2 TMED10 TRDMT1 TUBB4B UBB UBE2M UQCC2 VPS25 ZNF143 ZNF207 ZNF212 ZNF300 ZNF341 ZNF346 ZNF432 ZNF445 ZNF507 ZNF558 ZNF567 ZNF70 ZNFX1 ZNG1A ZSWIM1 ZZEF1

Column: pone.0107318.s003.xlsx-Table_S8B-Unnamed_12
Genes (150): AADAC ACSBG1 ADAM11 ADGRE3 AKR1C3 ALDH3A1 ALX4 AP2A2 APOA2 ASB10 ASCL2 ASIP ATM BAG1 BNC2 BRAF C4B CACNA1G CCL13 CCL14 CCL16 CCL8 CDCA3 CEP170 CHD5 CLEC12A CLEC4A CPA4 CRYBB1 CST11 CTRC CTSZ CYFIP2 DDO DIPK2A EMX1 ENPP3 ENPP7 FLT4 FN3KRP FNDC7 FOXD4L4 FOXJ1 GIMAP2 GLUD1 GNAS GNG13 GPR180 GSTA3 HLA-A HNRNPH3 HROB HSD11B1 HSPA13 HYI IFI27 IL17F IMP4 INSIG2 INSL5 ITIH2 KCNA2 KCNA3 KCNQ5 KNL1 KRT76 KRT83 L3MBTL4 LCE1A LCE1B LMOD1 LMTK1 LONRF1 LPP LRRC39 LRRFIP2 LYZL6 MBL2 MCOLN3 METTL9 MIA2 MKRN1 MMP16 MOAP1 MT4 MYOG NDUFA13 NDUFAF2 NEU2 NHLH1 NINJ2 NOL3 NRIP2 NTF3 NUS1 OPRM1 OSBPL8 PANK2 PANK4 PANX3 PAPPA2 PCMTD1 PCNX2 PDE4B PDE4DIP PLA2G12B PRX PYY R3HDM2 RAET1E RCHY1 RGS8 RIPK3 RLN3 RPE65 RSPO1 S100A14 SCP2D1 SERPINA6 SLC24A5 SLC45A1 SLC5A8 SLC7A9 SLCO3A1 SMCP SOS1 SPACA3 SPATA7 SPOCD1 SPRR1A SPRR1B SPRR2D TARS1 TBC1D8 TEKT1 TEX15 THAP3 TINAG TLE1 TLN1 TM4SF4 TMEM204 TMPRSS11B TRAF1 TRAPPC1 TRPM3 TTC23 UBE3A UROC1 XYLB
